Gene lists read by software from the paper's tables and supplementary files (Rummagene). Names were converted to human gene symbols, whatever the organism studied; row order is not kept.

Genes (5): ZEB1, LIN28A, SNAI2, AR, SNAI1
Column: mmc2.docx-0-Target
Caption: Supplementary material

Paper: PMC9957767
